Paper: PMC11847011
Gene lists read by software from the paper's tables and supplementary files (Rummagene). Names were converted to human gene symbols, whatever the organism studied; row order is not kept.

Column: 41598_2025_Article_90578.nxml-Table_2-Gene
Genes (8): TUBB2A, DYNC1I1, NRN1, CCKBR, SYT1, ATP6V1E1, SV2B, UBE2N
